Paper: PMC11366169
Source: Rummagene, which extracts columns of genes from supplementary tables. Genes are given as human symbols even where the study used another organism, and not in the table's order.

Column: 12967_2024_Article_5634.nxml-Table_2-Overlapping_genes
Genes (22): ZNF331, FAM50B, MKRN3, CMKLR2, GET1, IGF2R, GRB10, HTR5A, IGF1R, MAGEL2, SNRPN, INPP5F, RB1, FANCC, SNU13, SVOPL, NDN, L3MBTL1, WDR27, GNAS, TRAPPC9, DIRAS3
